Paper: PMC11174924
Gene lists read by software from the paper's tables and supplementary files (Rummagene). Names were converted to human gene symbols, whatever the organism studied; row order is not kept.

Column: nutrients-16-01758.nxml-Table_2-Sample_of_Chocolate; nutrients-16-01758.nxml-Table_3-Sample; nutrients-16-01758.nxml-Table_4-Sample; nutrients-16-01758.nxml-Table_5-Sample; nutrients-16-01758.nxml-Table_6-Sample
Genes (5): CD82, CS, NUCLEOLIN, POLR3G, TBL1XR1
